Paper: PMC5052619
Gene lists read by software from the paper's tables and supplementary files (Rummagene). Names were converted to human gene symbols, whatever the organism studied; row order is not kept.

Column: srep34433.nxml--Code
Caption: the age-matched control subjects and AD patients used in this study is shown in **Table 1**  Information on the control subjects and Alzheimer’s disease patientsK1GFM2A2GFM1D3HIP2B1HIP1HIP3
Genes (6): DIO3, GFM1, GFM2, HIP1, KRT1, UBE2K
